Gene lists read by software from the paper's tables and supplementary files (Rummagene). Names were converted to human gene symbols, whatever the organism studied; row order is not kept.

Genes (253): ADNP, AFF4, AHR, AR, ARID1A, ARID2, ARID3A, ARNT, ASCL1, ATF1, ATF2, ATF3, ATF7, BACH1, BACH2, BATF, BCL11A, BCL3, BCL6, BCLAF1, BCOR, BHLHE22, BHLHE40, BMAL1, BRD2, BRD4, CBFA2T2, CBFB, CBX1, CBX3, CDK6, CDK8, CDK9, CEBPA, CEBPB, CEBPD, CHD1, CHD2, CHD8, CLOCK, CREB1, CREBBP, CREM, CTBP2, CTCF, CTCFL, CXXC4, DAXX, DEK, DPF2, E2F1, E2F4, E2F6, EBF1, EED, EGLN2, EGR1, ELF1, ELF3, ELL2, EP300, ERG, ESR1, ETS1, ETV6, EZH1, EZH2, FANCL, FLI1, FOS, FOSL2, FOXA1, FOXA2, FOXO1, FOXP1, FOXP2, GABPA, GATA1, GATA2, GATA4, GATA6, GFI1B, GRHL2, GTF2B, GTF2F1, HBP1, HCFC1, HDAC1, HDAC2, HDAC8, HDGF, HEXIM1, HIF1A, HMGN3, HNF4A, HSF1, ID3, IKZF1, IRF1, IRF2, IRF4, IRF9, JARID2, JMJD1C, JMJD6, JUN, JUNB, JUND, KDM1A, KDM4A, KDM4B, KDM5B, KDM6B, KLF1, KLF4, KLF5, KLF6, KLF9, LMO2, MAF, MAFF, MAFK, MAX, MAZ, MBD3, MED1, MED26, MEF2A, MEF2C, MEIS2, MITF, MLLT1, MTA2, MTA3, MXI1, MYB, MYC, MYCN, MYOD1, NANOG, NCOR2, NEUROD1, NFATC1, NFE2, NFE2L2, NFIC, NFKB1, NIPBL, NKX2-2, NKX3-1, NONO, NOTCH1, NR2F1, NR2F2, NR3C1, NRF1, NRIP1, OCA2, PAX5, PBX2, PBX3, PDX1, PGR, PHF8, PIAS1, PML, POU2F2, POU5F1, PPARG, RAD21, RARA, RBBP5, RBPJ, RCOR1, RELA, REST, RFX5, RNF2, RUNX1, RUNX1T1, RUNX2, RUNX3, RXRA, SAP30, SFMBT1, SIN3A, SMAD1, SMAD3, SMAD5, SMARCA4, SMARCB1, SMARCC1, SMC1A, SMC3, SNAI2, SND1, SOX11, SOX6, SP1, SP4, SPI1, SPIB, SRF, SSRP1, STAG1, STAT1, STAT2, STAT3, SUZ12, TAF1, TAF3, TAL1, TARDBP, TBL1XR1, TBP, TBX21, TCF12, TCF3, TCF7L2, TEAD1, TEAD4, TERF2, TF, TFAP2A, TFAP2C, TFAP4, TP53, TP63, TRIM22, TRIM24, TRIM28, TWIST1, UBTF, USF1, USF2, XBP1, YY1, ZBED1, ZBTB7A, ZC3H11A, ZEB1, ZEB2, ZFP36, ZHX1, ZKSCAN1, ZNF143, ZNF175, ZNF207, ZNF24, ZNF263, ZNF384, ZNF750, ZNF92
Column: Table_11.xlsx-Table_S11-Table_S11_List_of_transcription_factor_binding_sites_over-represented_in_PETGenes
Caption: to be significantly over-represented in the list of PETGenes, with FDR < 0.05 ( **Table S11**)  List of transcription factor binding sites over-represented in PETGenes. [Table_S11.xlsx]  Click here for additional data file

Genes (637): ABCB4, ABLIM3, ACER3, ADAM28, ADRA2A, AFF1, AFF3, AGPAT3, AIG1, AIM2, AK4, AKAP19, AKR1B1, ALOX12, AMOT, ANKRD22, ANKZF1, ANO2, ANO5, ANO6, AOC3, APOL1, APOL2, APOL4, APOL6, AQP10, ARG2, ARHGAP18, ARHGAP6, ARHGEF19, ARMC3, ARSB, ASAP2, ASPHD2, ASXL3, ATAT1, ATF3, ATP6V0C, BAIAP2, BANK1, BATF2, BCL11A, BCL7A, BCS1L, BEND2, BEST4, BHLHE41, BLK, BLNK, BMP3, BNIPL, BSN, BTN3A1, C15orf62, C1QTNF6, C1orf115, C1orf198, C2, C6orf136, CA11, CALCOCO2, CALD1, CALHM5, CALHM6, CAMK2N1, CAPN11, CAPN14, CARM1, CASP1, CASP4, CASP5, CASP7, CASZ1, CAV2, CAVIN2, CBX7, CBY1, CCDC106, CCDC146, CCN2, CCR6, CCRL2, CD19, CD200, CD22, CD274, CD36, CD72, CD79A, CD79B, CD9, CDAN1, CDC14B, CDH6, CDK3, CDKN1A, CDPF1, CEACAM1, CEACAM19, CEP164, CEP250, CETP, CFAP161, CFAP97D1, CGAS, CHAD, CILP, CIMAP1B, CIRBP, CLEC17A, CLEC2L, CLMB, CLU, CLXN, CMKLR2, CMTM5, CNFN, COBL, COBLL1, COCH, COL11A2, COL13A1, COL4A4, COL7A1, COQ10A, CORO2B, CRAT, CREB3L4, CREG1, CROCC, CRY2, CSNK1E, CTDSPL, CTSA, CTTNBP2, CXCL10, CXCL5, CXCR5, CXXC5, CYBB, DAAM2, DAPP1, DCAF4, DCAF6, DCUN1D2, DCUN1D3, DDX27, DDX28, DDX51, DDX55, DDX60, DERA, DFFA, DGKI, DHRS9, DMXL2, DNALI1, DNASE1L3, DNM3, DOCK4, DOK7, DPH7, DRAM1, DRC8, DSC2, DTX3L, DTX4, DUSP3, DYNC1I1, EBF1, EBI3, EGF, EIF4E3, ELOVL7, EMC3, ENDOD1, ENTR1, EPG5, EPHA4, EPHB6, EPSTI1, ERLIN1, ERP44, ESAM, ESPNL, ETFA, ETV7, EZH1, F13A1, F2RL3, FADS1, FADS3, FAM151B, FAM167A, FAM20A, FAM241A, FANCE, FAS, FAXDC2, FBXO10, FBXO6, FBXO9, FCER2, FCGR1A, FCMR, FCRL1, FCRL2, FCRL3, FCRL5, FCRLA, FGFBP3, FGL2, FILIP1L, FLVCR2, FRMD3, FUCA2, FUT4, FZD5, GADD45B, GADD45G, GALC, GARIN5A, GARRE1, GAS6, GASK1B, GBP1, GBP2, GBP3, GBP4, GBP5, GBP6, GCH1, GDF7, GEMIN6, GGA2, GIGYF1, GK, GLS2, GNG11, GNG7, GP1BA, GP6, GP9, GPATCH4, GPD2, GPX1, GRB7, GRHL1, GRIN3A, GSTM5, GSTO1, GTF2IRD2B, GUCY1A1, GUCY1B1, GUK1, GYPC, H2BC18, HACD1, HCAR3, HDAC4, HIP1R, HIRIP3, HLA-DOA, HLA-DOB, HLA-F, HOMER2, HS3ST1, HTR3A, ICAM1, ICOSLG, ID3, IDH1, IDO1, IFI35, IFIH1, IFIT3, IFITM1, IFT172, IGF2BP3, IL15, IL15RA, IL24, IL27, ILDR1, ILK, IMPDH2, IRF1, ISYNA1, ITFG1, ITGA2B, ITGB3, ITGB5, JAK2, JOSD1, KAT2A, KCNJ2, KIAA1549, KLHDC7B, KLHDC8A, KREMEN1, LACTB, LAMA5, LANCL3, LAP3, LARGE1, LARGE2, LCN10, LCP2, LDLR, LHFPL2, LILRA4, LIMK1, LIMS1, LIPM, LMNB1, LOC124903372, LPAR1, LPCAT2, LRP12, LRRC14, LTBP1, LTBP2, LUC7L, LY6G6F, LYPD5, LYRM1, LYSMD2, MAOB, MAP7D3, MAPRE1, MARCHF9, MAX, MC1R, MCTP1, MED12L, MFSD2B, MGLL, MICAL3, MICB, MIEF2, MITF, MLKL, MMP1, MMP11, MMRN1, MORN1, MPIG6B, MR1, MRNIP, MRPS27, MS4A1, MTARC2, MTHFD2, MTHFSD, MTURN, MXRA8, MYL9, MYO1D, MYOF, N4BP3, NAB2, NAPSA, NBN, NCKAP1, NEIL1, NEK8, NETO1, NIBAN3, NLE1, NLRC5, NLRP1, NMU, NOA1, NOL9, NPC2, NT5C3A, NTAN1, NUB1, NUCB1, NVL, NXPH4, OSBPL10, OXTR, P2RX5, P2RX7, P2RY12, P2RY14, PABPC4, PALD1, PARD3, PARD6A, PARM1, PARP14, PARP9, PARVB, PAX5, PBXIP1, PC, PCDH9, PCGF5, PCSK6, PCYT1B, PDCD1LG2, PDE3A, PDE5A, PEAR1, PF4, PF4V1, PGAM5, PGRMC1, PHF24, PIK3AP1, PIK3C2B, PIM1, PIWIL4, PLA2G12A, PLA2G2D, PLEK, PLEKHG1, PLEKHG5, PLGRKT, PLOD2, PLPP5, PLSCR1, PLSCR4, PLXNB3, PMEPA1, PNOC, POLB, POLR3B, POU2AF1, POU5F1B, PPARGC1B, PPBP, PPM1J, PRDM1, PRDM4, PRDX6, PRKAR2B, PRKG1, PRKRIP1, PRLR, PROC, PROS1, PROSER2, PRPF4, PRPS2, PRR11, PRRG4, PRTFDC1, PSMB8, PSMB9, PSME2, PSTPIP2, PTCRA, PTGS1, PTK2, PYCR3, RAB20, RAB27B, RAB4A, RAB6B, RABL2A, RABL2B, RAMP3, RASD1, RASGRF1, RBFA, RBM4B, RBSN, RCN1, RDH11, REELD1, RGS6, RHAG, RHBDF2, RHOBTB1, RIPK2, RNF213, RNF216, RPUSD4, RRS1, RSU1, RTP4, RUBCNL, SAMD14, SAMD9L, SCARF1, SCD, SCGB1C1, SDC2, SDC3, SDC4, SDR16C5, SECTM1, SEL1L3, SELP, SEMA6C, SENP3, SEPTIN4, SERPINE1, SERPINF1, SERPING1, SESTD1, SFTPD, SH3BGRL2, SH3RF1, SHF, SHISA8, SIN3B, SLC17A9, SLC1A3, SLC20A1, SLC26A8, SLC6A4, SMCO4, SMIM3, SMTNL1, SMYD4, SMYD5, SNRNP70, SNTB1, SNX20, SNX22, SOCS1, SORT1, SPARC, SPG7, SPHK1, SPIB, SPPL2A, SPSB4, SPX, SRBD1, SRC, SRRM5, STAT1, STAT2, STMP1, STN1, STOM, STON2, STRIP2, SUCNR1, SUPV3L1, SURF6, SUSD1, SYN3, SYNPO, SYTL4, TAMALIN, TAP1, TAP2, TBX6, TCL1A, TCL1B, TCN2, TDRP, TEAD2, TFPI, TGFB1I1, TGIF1, TGM2, TIFA, TJP2, TMEM132A, TMEM158, TMEM231, TMEM40, TMEM51, TMEM8B, TNFAIP6, TNFRSF13B, TNFRSF13C, TNFSF10, TNFSF4, TNR, TOP6BL, TPM1, TPM4, TRAF4, TRAFD1, TRANK1, TRAPPC3L, TREML1, TRIM21, TRIM22, TRMT10B, TSC22D1, TSPAN9, TSPYL2, TTC7B, TTC9, TTLL7, TUBA1C, TUBB1, TYMP, TYSND1, UBE2L6, UBTF, USP51, VAMP2, VAMP5, VCL, VCPIP1, VEPH1, VIL1, VPREB3, VRK2, VSIG10, WARS1, WASF3, WDFY1, WDPCP, WFDC1, WFS1, WHRN, WNT3, WSB2, XCR1, XK, XPNPEP1, XRN1, ZC3HAV1L, ZNF211, ZNF3, ZNF324B, ZNF343, ZNF395, ZNF425, ZNF438, ZNF587B, ZNF74, ZNF814, ZNF860, ZSCAN18, ZSCAN2
Column: Table_3.xlsx-Table_S3-Table_S3_List_of_genes_with_significant_fit_in_Model_2_1_Genes_with_expression_profiles_correlated_with_18F_FDG_uptake
Caption: with significant changes in expression levels, in correlation with MSLA levels, over time ( **Table S3**)  List of genes with significant fit in Model 2.1. Genes with expression profiles correlated with [18F]FDG uptake. [Table_S03.xlsx]  Click here for additional data file

Genes (635): ABCB4, ABLIM3, ACER3, ADAM28, ADRA2A, AFF1, AFF3, AGPAT3, AIG1, AIM2, AK4, AKAP19, AKR1B1, ALOX12, AMOT, ANKRD22, ANKZF1, ANO2, ANO5, ANO6, AOC3, APOL1, APOL2, APOL4, APOL6, AQP10, ARG2, ARHGAP18, ARHGAP6, ARHGEF19, ARMC3, ARSB, ASAP2, ASPHD2, ASXL3, ATAT1, ATF3, ATP6V0C, BAIAP2, BANK1, BATF2, BCL11A, BCL7A, BCS1L, BEND2, BEST4, BHLHE41, BLK, BLNK, BMP3, BNIPL, BSN, BTN3A1, C15orf62, C1QTNF6, C1orf115, C1orf198, C2, C6orf136, CA11, CALCOCO2, CALD1, CALHM5, CALHM6, CAMK2N1, CAPN11, CAPN14, CARM1, CASP1, CASP4, CASP5, CASP7, CASZ1, CAV2, CAVIN2, CBX7, CBY1, CCDC106, CCDC146, CCN2, CCR6, CCRL2, CD19, CD200, CD22, CD274, CD36, CD72, CD79A, CD79B, CD9, CDAN1, CDC14B, CDH6, CDK3, CDKN1A, CDPF1, CEACAM1, CEACAM19, CEP164, CEP250, CETP, CFAP161, CFAP97D1, CGAS, CHAD, CILP, CIMAP1B, CIRBP, CLEC17A, CLEC2L, CLMB, CLU, CLXN, CMKLR2, CMTM5, CNFN, COBL, COBLL1, COCH, COL11A2, COL13A1, COL4A4, COL7A1, COQ10A, CORO2B, CRAT, CREB3L4, CREG1, CROCC, CRY2, CSNK1E, CTDSPL, CTSA, CTTNBP2, CXCL10, CXCL5, CXCR5, CXXC5, CYBB, DAAM2, DAPP1, DCAF4, DCAF6, DCUN1D2, DCUN1D3, DDX27, DDX28, DDX51, DDX55, DDX60, DERA, DFFA, DGKI, DHRS9, DMXL2, DNALI1, DNASE1L3, DNM3, DOCK4, DOK7, DPH7, DRAM1, DRC8, DSC2, DTX3L, DTX4, DUSP3, DYNC1I1, EBF1, EBI3, EGF, EIF4E3, ELOVL7, EMC3, ENDOD1, ENTR1, EPG5, EPHA4, EPHB6, EPSTI1, ERLIN1, ERP44, ESAM, ESPNL, ETFA, ETV7, EZH1, F13A1, F2RL3, FADS1, FADS3, FAM151B, FAM167A, FAM20A, FAM241A, FANCE, FAS, FAXDC2, FBXO10, FBXO6, FBXO9, FCER2, FCGR1A, FCMR, FCRL1, FCRL2, FCRL3, FCRL5, FCRLA, FGFBP3, FGL2, FILIP1L, FLVCR2, FRMD3, FUCA2, FUT4, FZD5, GADD45B, GADD45G, GALC, GARIN5A, GARRE1, GAS6, GASK1B, GBP1, GBP2, GBP3, GBP4, GBP5, GBP6, GCH1, GDF7, GEMIN6, GGA2, GIGYF1, GK, GLS2, GNG11, GNG7, GP1BA, GP6, GP9, GPATCH4, GPD2, GPX1, GRB7, GRHL1, GRIN3A, GSTM5, GSTO1, GTF2IRD2B, GUCY1A1, GUCY1B1, GUK1, GYPC, H2BC18, HACD1, HCAR3, HDAC4, HIP1R, HIRIP3, HLA-DOA, HLA-DOB, HLA-F, HOMER2, HS3ST1, HTR3A, ICAM1, ICOSLG, ID3, IDH1, IDO1, IFI35, IFIH1, IFIT3, IFITM1, IFT172, IGF2BP3, IL15, IL15RA, IL24, IL27, ILDR1, ILK, IMPDH2, IRF1, ISYNA1, ITFG1, ITGA2B, ITGB3, ITGB5, JAK2, JOSD1, KAT2A, KCNJ2, KIAA1549, KLHDC7B, KLHDC8A, KREMEN1, LACTB, LAMA5, LANCL3, LAP3, LARGE1, LARGE2, LCN10, LCP2, LDLR, LHFPL2, LILRA4, LIMK1, LIMS1, LIPM, LMNB1, LPAR1, LPCAT2, LRP12, LRRC14, LTBP1, LTBP2, LUC7L, LY6G6F, LYPD5, LYRM1, LYSMD2, MAOB, MAP7D3, MAPRE1, MARCHF9, MAX, MC1R, MCTP1, MED12L, MFSD2B, MGLL, MICAL3, MICB, MIEF2, MITF, MLKL, MMP1, MMP11, MMRN1, MORN1, MPIG6B, MR1, MRNIP, MRPS27, MS4A1, MTARC2, MTHFD2, MTHFSD, MTURN, MXRA8, MYL9, MYO1D, MYOF, N4BP3, NAB2, NAPSA, NBN, NCKAP1, NEIL1, NEK8, NETO1, NIBAN3, NLE1, NLRC5, NLRP1, NMU, NOA1, NOL9, NPC2, NT5C3A, NTAN1, NUB1, NUCB1, NVL, NXPH4, OSBPL10, OXTR, P2RX5, P2RX7, P2RY12, P2RY14, PABPC4, PALD1, PARD3, PARD6A, PARM1, PARP14, PARP9, PARVB, PAX5, PBXIP1, PC, PCDH9, PCGF5, PCSK6, PCYT1B, PDCD1LG2, PDE3A, PDE5A, PEAR1, PF4, PF4V1, PGAM5, PGRMC1, PHF24, PIK3AP1, PIK3C2B, PIM1, PIWIL4, PLA2G12A, PLA2G2D, PLEK, PLEKHG1, PLEKHG5, PLGRKT, PLOD2, PLPP5, PLSCR1, PLSCR4, PLXNB3, PMEPA1, PNOC, POLB, POLR3B, POU2AF1, POU5F1B, PPARGC1B, PPBP, PPM1J, PRDM1, PRDM4, PRDX6, PRKAR2B, PRKG1, PRKRIP1, PRLR, PROC, PROS1, PROSER2, PRPF4, PRPS2, PRR11, PRRG4, PRTFDC1, PSMB8, PSMB9, PSME2, PSTPIP2, PTCRA, PTGS1, PTK2, PYCR3, RAB20, RAB27B, RAB4A, RAB6B, RABL2A, RABL2B, RAMP3, RASD1, RASGRF1, RBFA, RBM4B, RBSN, RCN1, RDH11, REELD1, RGS6, RHAG, RHBDF2, RHOBTB1, RIPK2, RNF213, RNF216, RPUSD4, RRS1, RSU1, RTP4, RUBCNL, SAMD14, SAMD9L, SCARF1, SCD, SCGB1C1, SDC2, SDC3, SDC4, SDR16C5, SECTM1, SEL1L3, SELP, SEMA6C, SENP3, SEPTIN4, SERPINE1, SERPINF1, SERPING1, SESTD1, SFTPD, SH3BGRL2, SH3RF1, SHF, SHISA8, SIN3B, SLC17A9, SLC1A3, SLC20A1, SLC26A8, SLC6A4, SMCO4, SMIM3, SMTNL1, SMYD4, SMYD5, SNRNP70, SNTB1, SNX20, SNX22, SOCS1, SORT1, SPARC, SPG7, SPHK1, SPIB, SPPL2A, SPSB4, SPX, SRBD1, SRC, SRRM5, STAT1, STAT2, STMP1, STN1, STOM, STON2, STRIP2, SUCNR1, SUPV3L1, SURF6, SUSD1, SYN3, SYNPO, SYTL4, TAMALIN, TAP1, TAP2, TBX6, TCL1B, TCN2, TDRP, TEAD2, TFPI, TGFB1I1, TGIF1, TGM2, TIFA, TJP2, TMEM132A, TMEM158, TMEM231, TMEM40, TMEM51, TMEM8B, TNFAIP6, TNFRSF13B, TNFRSF13C, TNFSF10, TNFSF4, TNR, TOP6BL, TPM1, TPM4, TRAF4, TRAFD1, TRANK1, TRAPPC3L, TREML1, TRIM21, TRIM22, TRMT10B, TSC22D1, TSPAN9, TSPYL2, TTC7B, TTC9, TTLL7, TUBA1C, TUBB1, TYMP, TYSND1, UBE2L6, UBTF, USP51, VAMP2, VAMP5, VCL, VCPIP1, VEPH1, VIL1, VPREB3, VRK2, VSIG10, WARS1, WASF3, WDFY1, WDPCP, WFDC1, WFS1, WHRN, WNT3, WSB2, XCR1, XK, XPNPEP1, XRN1, ZC3HAV1L, ZNF211, ZNF3, ZNF324B, ZNF343, ZNF395, ZNF425, ZNF438, ZNF587B, ZNF74, ZNF814, ZNF860, ZSCAN18, ZSCAN2
Column: Table_3.xlsx-Table_S3-Unnamed_8

Genes (142): ACER3, ADAM28, AGPAT3, AIM2, ANO6, APOL2, ARSB, ASAP2, ASPHD2, ATP6V0C, BAIAP2, BANK1, BHLHE41, BLK, BTN3A1, C15orf62, C1QTNF6, CA11, CALD1, CARM1, CASP1, CCR6, CCRL2, CD19, CD22, CD274, CD72, CD79A, CD79B, CD9, CDKN1A, CEACAM1, COCH, CORO2B, CRY2, CXCL10, CXCR5, CYBB, DAPP1, DDX55, DFFA, DNASE1L3, DTX3L, DUSP3, EIF4E3, ENDOD1, ERLIN1, ERP44, ESAM, EZH1, FADS1, FAM167A, FAM20A, FGL2, GARIN5A, GEMIN6, GPATCH4, GPD2, GRIN3A, HOMER2, ICAM1, ID3, IFI35, IFITM1, IFT172, IGF2BP3, IL15, IL24, ILDR1, IRF1, ITGB5, JAK2, KLHDC7B, LIMK1, LPAR1, LRRC14, LTBP2, LYPD5, LYSMD2, MAX, MCTP1, MICAL3, MMP1, MR1, MS4A1, MTHFD2, N4BP3, NAPSA, NPC2, NUCB1, OXTR, PABPC4, PARM1, PARP14, PARVB, PAX5, PCDH9, PDCD1LG2, PLA2G2D, PLEK, PLEKHG1, POLB, PPARGC1B, PPM1J, PRDM4, PROC, RAB27B, RHBDF2, RIPK2, RTP4, SCD, SENP3, SFTPD, SH3RF1, SLC20A1, SLC6A4, SNX22, SOCS1, SPARC, STOM, SUCNR1, TAMALIN, TBX6, TIFA, TNFAIP6, TNFSF10, TNFSF4, TRAFD1, TRIM22, TTC9, TTLL7, TUBA1C, TUBB1, UBE2L6, UBTF, VAMP5, VCL, VSIG10, WDFY1, WSB2, ZNF860, ZSCAN2
Column: Table_12.xlsx-SPIB-Unnamed_7
Caption: and we extracted their TFBS in the promoter region of their target genes ( **Table S12**)  List of TFs, their target genes and TFBS identified. [Table_S12.xlsx]  Click here for additional data file

Genes (397): ABLIM3, ACER3, ADAM28, ADRA2A, AFF1, AFF3, AGPAT3, AIM2, AK4, AKR1B1, ANKRD22, ANKZF1, ANO2, ANO5, ANO6, AOC3, APOL1, APOL2, APOL4, APOL6, ARG2, ARHGAP6, ARHGEF19, ARMC3, ARSB, ASAP2, ASPHD2, ASXL3, ATAT1, ATF3, ATP6V0C, BAIAP2, BANK1, BATF2, BCL11A, BCL7A, BEST4, BHLHE41, BLK, BLNK, BMP3, BSN, BTN3A1, C15orf62, C1QTNF6, C1orf115, C1orf198, C2, CA11, CALCOCO2, CALD1, CAMK2N1, CAPN11, CARM1, CASP4, CASP5, CASP7, CASZ1, CAV2, CBX7, CCDC146, CCR6, CCRL2, CD19, CD22, CD274, CD72, CD79A, CD9, CDH6, CDKN1A, CEACAM1, CEACAM19, CEP164, CEP250, CHAD, CIRBP, CLEC17A, CLU, COBL, COCH, COL11A2, COL13A1, COL4A4, COL7A1, COQ10A, CRAT, CREB3L4, CREG1, CROCC, CRY2, CSNK1E, CTDSPL, CTSA, CTTNBP2, CXCL10, CXCL5, CXCR5, CXXC5, DAAM2, DAPP1, DCAF4, DCAF6, DCUN1D3, DDX51, DDX55, DDX60, DFFA, DHRS9, DNALI1, DNASE1L3, DNM3, DOCK4, DOK7, DRAM1, DRC8, DSC2, DTX3L, DTX4, DUSP3, DYNC1I1, EGF, EIF4E3, ENDOD1, EPHB6, EPSTI1, ERP44, ESAM, ESPNL, ETFA, ETV7, EZH1, FADS1, FAM167A, FAM20A, FANCE, FBXO10, FBXO6, FBXO9, FCER2, FCRL5, FCRLA, FGFBP3, FGL2, FLVCR2, FUCA2, FUT4, GADD45B, GADD45G, GALC, GARIN5A, GARRE1, GAS6, GBP3, GBP4, GBP5, GBP6, GCH1, GDF7, GEMIN6, GGA2, GIGYF1, GK, GLS2, GNG11, GPATCH4, GPX1, GRB7, GRHL1, GUK1, GYPC, HDAC4, HIP1R, HLA-DOA, HLA-DOB, HLA-F, HOMER2, HTR3A, ICAM1, ID3, IDH1, IFI35, IFIT3, IFITM1, IFT172, IL15, IL15RA, IL24, IL27, ILDR1, ILK, IMPDH2, IRF1, ITGA2B, ITGB3, ITGB5, JAK2, KCNJ2, KLHDC7B, KLHDC8A, KREMEN1, LACTB, LAMA5, LAP3, LCP2, LDLR, LILRA4, LIMK1, LIPM, LMNB1, LPAR1, LPCAT2, LRRC14, LTBP1, LTBP2, LYPD5, LYRM1, LYSMD2, MAPRE1, MC1R, MCTP1, MED12L, MGLL, MICAL3, MICB, MITF, MLKL, MMP1, MMP11, MR1, MS4A1, MTHFD2, MXRA8, MYL9, MYO1D, MYOF, N4BP3, NAB2, NAPSA, NBN, NCKAP1, NLRC5, NUB1, NUCB1, NXPH4, OSBPL10, OXTR, P2RX7, PABPC4, PARD3, PARM1, PARP14, PARP9, PARVB, PBXIP1, PC, PCDH9, PCGF5, PDCD1LG2, PDE3A, PEAR1, PF4, PGRMC1, PIK3AP1, PIK3C2B, PIM1, PLEK, PLEKHG1, PLEKHG5, PLSCR1, PLXNB3, PMEPA1, POLB, POLR3B, POU2AF1, POU5F1B, PPARGC1B, PPM1J, PRDM4, PRDX6, PRKAR2B, PRLR, PROC, PRPS2, PRR11, PRRG4, PRTFDC1, PSMB8, PSMB9, PSME2, PTCRA, PTGS1, PTK2, RAB20, RAB27B, RAB4A, RAB6B, RAMP3, RASD1, RASGRF1, RBM4B, RCN1, RDH11, RHAG, RHBDF2, RIPK2, RRS1, RSU1, SAMD14, SCD, SDC2, SDC3, SECTM1, SELP, SEMA6C, SENP3, SERPINE1, SERPINF1, SESTD1, SH3BGRL2, SH3RF1, SIN3B, SLC17A9, SLC20A1, SLC26A8, SLC6A4, SMTNL1, SNTB1, SNX20, SNX22, SOCS1, SORT1, SPARC, SPG7, SPSB4, SRBD1, SRC, STOM, STON2, SUCNR1, SUPV3L1, SURF6, SUSD1, SYN3, SYNPO, TAMALIN, TAP1, TBX6, TCN2, TEAD2, TFPI, TGIF1, TIFA, TJP2, TMEM158, TMEM51, TNFAIP6, TNFSF4, TNR, TOP6BL, TPM1, TPM4, TRAFD1, TREML1, TRIM21, TRIM22, TSC22D1, TSPAN9, TTC9, TTLL7, TUBA1C, TUBB1, UBE2L6, UBTF, VAMP2, VAMP5, VCL, VCPIP1, VIL1, VRK2, WASF3, WDFY1, WFS1, WNT3, WSB2, XCR1, XK, XPNPEP1, XRN1, ZC3HAV1L, ZNF211, ZNF3, ZNF324B, ZNF395, ZNF74, ZNF860, ZSCAN2
Column: Table_12.xlsx-CREB1-Unnamed_7
Caption: and we extracted their TFBS in the promoter region of their target genes ( **Table S12**)  List of TFs, their target genes and TFBS identified. [Table_S12.xlsx]  Click here for additional data file

Genes (326): ABLIM3, ACER3, AFF1, AFF3, AGPAT3, AIM2, AKAP19, AKR1B1, ANKRD22, ANKZF1, ANO2, ANO6, AOC3, ARG2, ARHGEF19, ARSB, ASAP2, ATAT1, ATF3, ATP6V0C, BAIAP2, BATF2, BCL7A, BHLHE41, BLK, BSN, BTN3A1, C15orf62, C1QTNF6, C1orf115, C2, CA11, CALCOCO2, CALD1, CAMK2N1, CAPN11, CARM1, CASP1, CASP4, CASZ1, CAV2, CCDC146, CCRL2, CD19, CD22, CD274, CD9, CDKN1A, CEP250, CETP, CHAD, CIRBP, CLEC17A, CLEC2L, CLMB, COBL, COBLL1, COL13A1, COL4A4, COL7A1, COQ10A, CREB3L4, CREG1, CROCC, CRY2, CSNK1E, CTDSPL, CTSA, CTTNBP2, CXCL10, CXCL5, CXCR5, CXXC5, DAAM2, DAPP1, DCAF4, DCAF6, DDX51, DDX55, DDX60, DFFA, DMXL2, DNALI1, DNASE1L3, DOCK4, DRAM1, DRC8, DSC2, DYNC1I1, EBF1, EGF, EIF4E3, ENDOD1, EPHA4, EPHB6, EPSTI1, ERLIN1, ESAM, ETFA, FADS1, FADS3, FAM167A, FANCE, FBXO6, FBXO9, FCRL3, FCRLA, FGFBP3, FUT4, GADD45B, GADD45G, GARIN5A, GARRE1, GAS6, GBP5, GDF7, GEMIN6, GGA2, GIGYF1, GK, GNG11, GPATCH4, GPD2, GPX1, GRB7, GRHL1, GUK1, GYPC, HDAC4, HIP1R, HLA-DOB, HLA-F, HS3ST1, HTR3A, ICAM1, ID3, IDO1, IFI35, IFIT3, IFITM1, IFT172, IGF2BP3, IL15, IL15RA, IL24, IL27, ILDR1, ILK, IMPDH2, IRF1, ITGA2B, ITGB3, JAK2, KCNJ2, KIAA1549, KLHDC7B, KLHDC8A, LAP3, LCP2, LDLR, LHFPL2, LIMK1, LIMS1, LIPM, LMNB1, LPCAT2, LRRC14, LYPD5, LYRM1, LYSMD2, MAP7D3, MAPRE1, MAX, MC1R, MGLL, MICB, MMP1, MMP11, MMRN1, MR1, MTHFD2, MXRA8, MYL9, MYO1D, MYOF, N4BP3, NAB2, NAPSA, NCKAP1, NETO1, NLE1, NLRC5, NLRP1, NPC2, NTAN1, NUCB1, OSBPL10, OXTR, P2RX7, P2RY12, P2RY14, PARD3, PARM1, PARP14, PARP9, PARVB, PAX5, PCDH9, PCGF5, PDCD1LG2, PEAR1, PF4, PF4V1, PGRMC1, PIK3C2B, PIM1, PLA2G2D, PLEKHG5, PLOD2, PLSCR4, PLXNB3, PMEPA1, POLR3B, POU2AF1, POU5F1B, PRDM1, PRDX6, PRKAR2B, PROC, PROS1, PRR11, PRRG4, PRTFDC1, PSMB8, PSMB9, PSME2, PSTPIP2, PTGS1, PTK2, RAB27B, RAB4A, RAB6B, RASD1, RCN1, RDH11, RHOBTB1, RNF216, RRS1, RSU1, SAMD14, SAMD9L, SCD, SDC2, SDC3, SDR16C5, SECTM1, SELP, SENP3, SERPINE1, SERPINF1, SESTD1, SFTPD, SH3RF1, SIN3B, SLC17A9, SLC1A3, SLC20A1, SLC26A8, SMTNL1, SNTB1, SOCS1, SPARC, SPG7, SPSB4, SRC, STAT1, STON2, SUCNR1, SUPV3L1, SURF6, SUSD1, SYNPO, SYTL4, TAP1, TAP2, TBX6, TCN2, TEAD2, TFPI, TGIF1, TGM2, TIFA, TJP2, TMEM40, TMEM51, TNFAIP6, TNFSF10, TNFSF4, TOP6BL, TPM4, TRAFD1, TRIM22, TSC22D1, TSPAN9, TTC9, TUBA1C, TUBB1, UBTF, VAMP2, VAMP5, VCL, VIL1, VRK2, VSIG10, WASF3, WDFY1, WFS1, WNT3, WSB2, XRN1, ZNF211, ZNF324B, ZNF395, ZNF74, ZNF860, ZSCAN2
Column: Table_12.xlsx-FOS-Unnamed_7
Caption: and we extracted their TFBS in the promoter region of their target genes ( **Table S12**)  List of TFs, their target genes and TFBS identified. [Table_S12.xlsx]  Click here for additional data file

Genes (339): ABLIM3, ACER3, AFF1, AGPAT3, AIG1, AK4, AKR1B1, ANKRD22, ANKZF1, ANO2, ANO6, AOC3, APOL6, ARG2, ARHGAP18, ARHGEF19, ARSB, ASAP2, ASPHD2, ATAT1, ATF3, ATP6V0C, BATF2, BEST4, BHLHE41, BLK, BMP3, BSN, BTN3A1, C15orf62, C1QTNF6, C1orf115, C1orf198, C2, CA11, CALCOCO2, CALD1, CAMK2N1, CAPN11, CARM1, CASP4, CASP5, CASP7, CASZ1, CAV2, CCDC146, CCRL2, CD19, CD274, CD79A, CD9, CDKN1A, CEP164, CEP250, CHAD, CIRBP, CLEC17A, CLU, CMKLR2, CMTM5, COBL, COBLL1, COCH, COL11A2, COL13A1, COL7A1, COQ10A, CREB3L4, CREG1, CROCC, CRY2, CSNK1E, CTDSPL, CTSA, CXXC5, DAAM2, DAPP1, DCAF4, DCAF6, DDX51, DDX55, DDX60, DFFA, DMXL2, DNALI1, DNM3, DOCK4, DRAM1, DRC8, DSC2, DTX3L, DUSP3, DYNC1I1, EBF1, EGF, EIF4E3, ENDOD1, EPHA4, EPSTI1, ERLIN1, ESAM, ETFA, ETV7, FADS1, FAM167A, FANCE, FBXO6, FBXO9, FCER2, FCRLA, FGFBP3, FLVCR2, FUT4, GADD45B, GADD45G, GARIN5A, GARRE1, GAS6, GBP5, GBP6, GEMIN6, GGA2, GIGYF1, GK, GLS2, GNG11, GPATCH4, GPD2, GPX1, GRB7, GRHL1, GUK1, GYPC, HDAC4, HIP1R, HLA-DOA, HS3ST1, HTR3A, ICAM1, ID3, IDO1, IFI35, IFIT3, IFITM1, IL15, IL15RA, IL24, IL27, ILDR1, ILK, IMPDH2, IRF1, ITFG1, ITGA2B, ITGB3, ITGB5, JAK2, KCNJ2, KLHDC7B, KLHDC8A, KREMEN1, LACTB, LAP3, LCP2, LDLR, LHFPL2, LIMK1, LIPM, LMNB1, LPCAT2, LRP12, LRRC14, LYPD5, LYRM1, LYSMD2, MAP7D3, MAPRE1, MAX, MC1R, MCTP1, MED12L, MGLL, MICB, MITF, MMP1, MMP11, MR1, MTHFD2, MXRA8, MYL9, MYO1D, MYOF, N4BP3, NAB2, NAPSA, NCKAP1, NLE1, NLRC5, NLRP1, NPC2, NTAN1, NUB1, NUCB1, NXPH4, OSBPL10, OXTR, P2RX7, P2RY14, PARD3, PARM1, PARP14, PARP9, PC, PCDH9, PCGF5, PDCD1LG2, PDE3A, PEAR1, PF4V1, PGRMC1, PIK3C2B, PIM1, PLEK, PLEKHG5, PLOD2, PLSCR4, PLXNB3, POLB, POLR3B, POU2AF1, PPARGC1B, PPBP, PPM1J, PRDM1, PRDX6, PRKAR2B, PROC, PRR11, PRRG4, PRTFDC1, PSMB8, PSMB9, PSME2, PSTPIP2, PTGS1, PTK2, RAB20, RAB27B, RAB4A, RAB6B, RASD1, RCN1, RDH11, RHAG, RHBDF2, RHOBTB1, RIPK2, RNF216, RRS1, RSU1, SAMD14, SAMD9L, SCD, SDC2, SDC3, SDC4, SECTM1, SEL1L3, SENP3, SERPINE1, SERPINF1, SESTD1, SH3BGRL2, SH3RF1, SIN3B, SLC17A9, SLC20A1, SLC26A8, SLC6A4, SMTNL1, SNX20, SNX22, SOCS1, SPARC, SPG7, SRC, STAT1, STON2, SUCNR1, SUPV3L1, SURF6, SUSD1, SYN3, SYNPO, SYTL4, TAP1, TBX6, TGIF1, TGM2, TJP2, TMEM158, TMEM51, TNFAIP6, TNFRSF13B, TNFSF10, TNFSF4, TNR, TOP6BL, TPM4, TRAFD1, TRIM21, TRIM22, TSC22D1, TTC7B, TTC9, TUBA1C, TUBB1, UBE2L6, UBTF, VAMP2, VAMP5, VCL, VEPH1, VSIG10, WASF3, WFS1, WNT3, WSB2, XCR1, XK, XRN1, ZNF211, ZNF3, ZNF324B, ZNF343, ZNF395, ZNF74, ZNF860, ZSCAN2
Column: Table_12.xlsx-JUN-Unnamed_7
Caption: and we extracted their TFBS in the promoter region of their target genes ( **Table S12**)  List of TFs, their target genes and TFBS identified. [Table_S12.xlsx]  Click here for additional data file

Paper: PMC7902901 (part 1 of 2)
